Source: Rummagene, which extracts columns of genes from supplementary tables. Genes are given as human symbols even where the study used another organism, and not in the table's order.

Genes (5): MYH7 TNNT2 PTPN11 GAA PKP2
Column: ecr-15-e02.nxml--Causal_genes_mutations

Paper: PMC7066852
